Gene lists read by software from the paper's tables and supplementary files (Rummagene). Names were converted to human gene symbols, whatever the organism studied; row order is not kept.

Genes (26): ADAMTS2, BDNF, CDK5R2, COL23A1, CUX2, DNAH9, DPYSL5, EN2, FGFRL1, FRMD5, IGFBP3, JAZF1, KIRREL3, KY, MSX2, MYH10, NPTX1, OLFM2, PPFIBP2, RIMKLB, RIPPLY2, SLC35F3, SLC7A4, SPNS2, TRIM14, VAX1
Column: 13148_2022_Article_1291.nxml--UCSC_RefGene_Name

Genes (13): ARHGEF7, BMP6, GABBR2, KY, LHX5, MME, PITPNM3, PRKD1, PTPRE, RAP1GAP2, RIPPLY2, ROR2, TBC1D9
Column: 13148_2022_1291_MOESM4_ESM.xlsx-hyper_malignancy-Unnamed_9

Genes (120): ADAM15, APLN, ARHGEF10L, ARRB1, ATOH8, ATP1B1, ATP8B3, B3GNT7, BIK, BOK, BTC, CABP7, CACHD1, CACNA1G, CDC42BPG, CDK18, CDK5R1, CDKL5, CECR2, CHST3, CKB, COL12A1, CSRP2, CUX2, CYB561, DLX4, DNAJA4, DOCK8, DYSF, EYA4, FBXO41, FGD1, FGF9, FHL2, FJX1, FMN1, FOXA1, FOXC2, FSTL4, GAB2, GAL3ST4, GPR162, HELT, HEY2, HPCA, HRH3, HRK, HS3ST6, IGDCC3, IGDCC4, KDELR3, KIF26A, KLF3, KLHDC8A, LHFPL2, LHX4, LIMK2, LMX1B, LRP3, LRRC15, MAP6D1, MAPK4, MICAL1, MLLT1, NCALD, NOTCH3, NPTX1, OLFML2B, OLFML3, ONECUT3, OSCP1, P2RX7, PACS1, PAQR5, PCSK2, PDGFRB, PGF, PHGDH, PHYHIPL, PLTP, POU4F1, PPFIBP2, PPP1R3F, PRDM1, PSTPIP2, PTGFRN, PTGS1, PYGO1, PYROXD2, RAB11FIP4, RAB37, RAP1GAP, RBP4, RGMA, RSPO1, RTN4R, S100A11, SDC3, SEPTIN9, SHISAL2B, SHOX2, SHROOM3, SLC22A15, SMARCD3, SORBS3, SOX11, SOX9, SPATS2L, STK10, SYT5, TEAD2, TLE6, TRIM71, TUBB3, UPP1, USP6NL, WFDC1, WIPF1, ZC3HAV1, ZFHX3
Column: 13148_2022_1291_MOESM4_ESM.xlsx-hypo_malignancy-Unnamed_9

Genes (165): ABCB9, ABTB3, ADAMTS2, ADCY5, ADCY9, ADRA1D, ADRB2, APCDD1, ARHGEF17, ARHGEF7, ARRDC4, ASCL2, B3GAT1, B3GNT7, BCR, BDNF, BMP7, CACNA1I, CCBE1, CCDC13, CDK5R2, CDX2, CELSR1, CHST8, CNPY1, CNRIP1, CRTAC1, CRYBA2, CSMD1, DLX3, DLX5, DNAH9, DTX1, DTX4, DUSP5, EEPD1, EFNB2, EN1, EN2, EPB41L3, F2R, FAM107B, FAR2, FBLL1, FBN2, FEV, FGFRL1, FOXD1, FOXF2, FOXG1, FRMD5, GABBR2, GALNT10, GALNT9, GATA5, GPC5, GRAMD1B, GRHL2, GRID1, HMX3, HOXA4, HOXC13, HOXD11, HS3ST3B1, ID4, IGFBP3, INHBB, IRX4, JAG2, KANK1, KCND3, KCNK15, KCNN2, KCNS3, KIRREL3, KY, LHX5, LINGO3, LMX1B, LTBP2, MAFA, MGAT5B, MKX, MSX1, MSX2, MYH10, MYO1D, NEFL, NKX6-1, NPAS2, NR2E1, NTN1, PAG1, PAPLN, PARD3B, PAX2, PAX7, PCDH10, PDE8A, PHACTR3, PIK3CD, PLLP, PLXNA2, PLXNB1, PODXL, POU3F1, POU3F3, PRDM2, PRDM6, PRKCZ, PRKD1, PRMT8, PTF1A, PTPRF, PTPRM, PTPRN2, RAP1GAP2, RET, RFTN1, RIMKLB, RIPPLY2, RNH1, ROBO3, ROR1, RPP21, RPRM, RSPO1, RTN4RL1, RUNX1, RYR2, SDK2, SEMA5B, SHISA9, SIX6, SLC22A23, SLC35F3, SLC6A1, SLC7A2, SLC8A2, SLITRK5, SORCS3, SOX12, SOX13, SOX14, SPATA13, SPNS2, SSH3, ST8SIA1, STK32C, SULT4A1, TBC1D9, TCF15, TCF7L1, THBS1, TLX1, TMEM98, TOX, TRH, TSPAN18, UNCX, VAX1, WNT1, ZBTB16, ZCCHC14, ZFYVE28
Column: 13148_2022_1291_MOESM4_ESM.xlsx-hyper_metastasis-Unnamed_9

Genes (148): ABCA1, ABHD15, ACVR1C, ADAMTS14, ADCY2, ADSS1, AKAP12, ALDH1A3, ALX4, ANKS1B, ANO1, APRT, ARHGAP27, ARNT2, ATP1B2, B4GALNT4, BCL3, BDH1, BICC1, CABP7, CAMK2D, CARD10, CCDC116, CDYL, CHN2, CHST13, CNNM1, COL23A1, COL4A1, COL4A2, CRMP1, CUX2, CYGB, DENND3, DIPK1B, DIXDC1, DMD, DMRTA2, DNM3, DPYD, DPYSL5, DYNC2I1, EPHA3, EPHA5, EVC, FABP3, FARP1, FBXL2, FMN1, FSTL4, GAL3ST4, GNB4, GPR153, GPR37, GRIK5, GRIN2D, GYPC, HEBP2, HOXD13, HPSE, HSPA12B, IGFBP4, IL15, IL17RC, ISYNA1, JAZF1, KCNQ4, LIMS2, LMOD1, LMX1B, LRP3, LTBR, MACROD1, MAPK4, MARVELD1, NBEA, NCALD, NEURL3, NFATC2, NHERF2, NMNAT2, NMRAL1, NPTX1, OLFM2, PAPSS2, PCBD2, PDE11A, PDE1B, PDE3A, PDGFC, PFKFB3, PGF, PHC2, PHGDH, PIK3CD, PKN1, PLCB2, PLEK2, POU4F1, PPFIBP2, PPP1R16B, PRKCZ, PTGFRN, PTGS1, PTH1R, PTK7, PTPRE, PTPRG, RAB11FIP4, RAB20, RAB3IL1, RAMP1, RASL10B, RILP, RIMS4, RNF207, RNLS, RREB1, SEMA7A, SH3BP2, SHANK1, SIX1, SLC16A10, SLC24A4, SLC2A13, SLC35C1, SLC49A4, SLC4A4, SLC7A4, SMARCD3, SNCG, SNTB1, SOX21, SYNC, SYT12, SYT2, TBX15, TCEA3, TES, TMEM121, TMEM132A, TRAM1L1, TRIM14, TRIM47, TRIM71, TUBG2, UNC93B1, ZFP3
Column: 13148_2022_1291_MOESM4_ESM.xlsx-hypo_metastasis-Unnamed_9

Genes (73): ADAM15, APLN, ARHGEF10L, ARHGEF7, ATOH8, BIK, BMP6, BOK, CDC42BPG, CDK18, CDKL5, CKB, CSRP2, CUX2, CYB561, DLX4, DNAJA4, DOCK8, DYSF, EYA4, FHL2, FJX1, FMN1, FOXA1, FSTL4, GAB2, GABBR2, HELT, HPCA, HRH3, HS3ST6, IGDCC4, KDELR3, KLHDC8A, KY, LHX5, LIMK2, LMX1B, MAP6D1, MAPK4, MICAL1, MLLT1, MME, NOTCH3, OLFML2B, P2RX7, PDGFRB, PHGDH, PHYHIPL, PPFIBP2, PSTPIP2, PTGFRN, PTPRE, PYGO1, RAB11FIP4, RAB37, RAP1GAP2, RGMA, RIPPLY2, RSPO1, SDC3, SEPTIN9, SHISAL2B, SHOX2, SHROOM3, SLC22A15, SPATS2L, STK10, TRIM71, UPP1, USP6NL, WFDC1, ZFHX3
Column: 13148_2022_1291_MOESM5_ESM.xlsx-malignancy_together_cox-Unnamed_1

Genes (90): ABCA1, ADAMTS2, ADCY9, ADRA1D, ALDH1A3, ARHGEF7, B4GALNT4, BDNF, CCBE1, CCDC116, CDK5R2, CDX2, CELSR1, CNPY1, CNRIP1, COL23A1, CRMP1, CUX2, DIXDC1, DMD, DMRTA2, DNAH9, DNM3, DPYD, DPYSL5, DTX1, DTX4, DYNC2I1, EN2, EPHA5, EVC, FGFRL1, FMN1, FRMD5, GATA5, HMX3, HOXD13, IGFBP3, IL15, IRX4, JAZF1, KCNS3, KIRREL3, KY, LINGO3, LTBR, MAFA, MKX, MSX1, MSX2, MYH10, NBEA, NEFL, NEURL3, NPAS2, NPTX1, OLFM2, PARD3B, PAX2, PFKFB3, PPFIBP2, PRDM2, PRDM6, PRMT8, PTGFRN, PTK7, RASL10B, RIMKLB, RIPPLY2, RNLS, RPP21, RREB1, RYR2, SHANK1, SIX6, SLC2A13, SLC35F3, SLC4A4, SLC7A4, SPNS2, SSH3, STK32C, TES, TRIM14, UNC93B1, VAX1, ZBTB16, ZCCHC14, ZFP3, ZFYVE28
Column: 13148_2022_1291_MOESM5_ESM.xlsx-metastasis_together_cox-Unnamed_1

Paper: PMC9128240
